Paper: PMC13781899
Gene lists read by software from the paper's tables and supplementary files (Rummagene). Names were converted to human gene symbols, whatever the organism studied; row order is not kept.

Column: Table_1.docx-0-Temperament_Subscale
Genes (9): KRAS, KRT31, KRT34, LZTR1, PSEN1, PSEN2, PTPN11, RD3, SOS1
